Paper: PMC8639070
Gene lists read by software from the paper's tables and supplementary files (Rummagene). Names were converted to human gene symbols, whatever the organism studied; row order is not kept.

Column: ppat.1010074.s008.xlsx-Sheet1-Unnamed_5
Caption: which could be assigned to 6 classes and 2 modules (Methods; Fig 2A and **S2 Table**)  Analysis of promoter regions in P1 and P2 modules.(XLSX)  Click here for additional data file
Genes (860): A4GALT, ABCB6, ABCE1, ABI1, ABL2, ABR, ABTB2, ACAT2, ACHE, ACOD1, ACOT11, ACOT7, ACOT9, ACP5, ACSL1, ACSL4, ACSS2, ACTN1, ADA, ADAM17, ADAM8, ADAMDEC1, ADGRE2, ADIRF, ADORA2A, ADORA2B, ADRA1B, ADRB2, AGPAT4, AGRN, AHCYL1, AIF1, AIFM1, AIM2, AK6, ALCAM, ALKAL2, ALOX15B, AMOTL2, ANAPC10, ANGPTL4, ANGPTL6, ANK3, ANKIB1, ANKRD22, ANKRD33B, ANO5, ANXA5, AP3B1, AP5M1, APBB2, APBB3, APOBR, APOE, APOL1, APOL2, APOL3, APOL6, APPL1, APTX, AQP9, ARAP2, AREL1, ARHGAP11B, ARHGAP22, ARHGAP27, ARHGDIB, ARID5B, ARL4D, ARL5B, ARL8B, ARMC9, ARRDC4, ARSG, ASB2, ATF5, ATG4B, ATG7, ATL1, ATP10A, ATP13A3, ATP23, ATP6V0D2, ATP8B2, AZI2, B2M, B3GNT7, B4GALT1, B4GALT5, BAALC, BACH1, BAG1, BANP, BASP1, BATF2, BATF3, BCAR1, BCL2, BCL2A1, BCL2L1, BCL2L13, BCL2L14, BCL3, BCL6, BCL9L, BID, BIRC2, BIRC3, BLOC1S2, BLVRB, BLZF1, BMP2, BRCA2, BST2, BTAF1, BTG1, C11orf71, C11orf96, C18orf32, C1QTNF1, C1orf21, C2CD4B, C3orf38, CALM1, CAND1, CAPZB, CARD16, CASP1, CASP8, CAVIN1, CBX4, CBY2, CCDC18, CCDC28B, CCDC50, CCL20, CCL22, CCL3, CCL4, CCL4L1, CCL4L2, CCL5, CCNA1, CCR10, CCR7, CCRL2, CCZ1, CD180, CD274, CD38, CD40, CD52, CD59, CD70, CD80, CD82, CD86, CD93, CDC42EP5, CDH22, CDKN2B, CEP128, CERS4, CFB, CFLAR, CGGBP1, CHD1L, CHD8, CHD9, CHML, CHMP5, CHN2, CHP1, CHRNA6, CKB, CLCF1, CLEC4E, CLEC5A, CLIC2, CLIC4, CLIP2, CMPK2, CNOT12, CNTNAP1, COL5A3, COL9A3, COLQ, COX14, COXFA4L3, CPVL, CREM, CRIP1, CS, CSF3, CSNK1G3, CSNK2A1, CSRNP1, CSTA, CTNNB1, CTSC, CXCL2, CXCL3, CXCL8, CXCR5, CXXC5, CYB5D1, CYLD, CYP27B1, CYREN, CYRIA, CYS1, CYTH1, DACT3, DAPK1, DBF4, DCUN1D3, DDIT4, DDIT4L, DDX47, DDX60, DDX60L, DENND4A, DENND5A, DEPP1, DHX58, DIPK1C, DLL4, DNAJA1, DNAJB4, DNAJB6, DPEP2, DRAM1, DTX2, DTX3L, DUSP1, DUSP10, DUSP5, DUSP8, DYRK3, EBF4, EBI3, ECE1, EDEM1, EDN1, EEF1A1, EEF1G, EFNA1, EHD1, EIF1B, EIF2AK3, EIF2AK4, EIF4E3, EIF5, ELF1, ELF4, ELK1, ELOVL7, EML2, ENY2, EPB41L3, EPG5, EPSTI1, EREG, ERFE, ERO1A, ETS2, ETV7, EVI2B, EXOC5, EXOSC8, EXTL2, FAABTP, FAM171A1, FAM20A, FAM241A, FANK1, FBLN7, FCF1, FCGR2A, FCHO1, FCN1, FGF5, FILIP1L, FLOT1, FLRT2, FN1, FNBP1, FNIP2, FOXE1, FOXF1, FOXO3, FRG1, FSD1L, FSTL3, FTH1, FXYD2, G0S2, GALNT3, GAPT, GBP1, GBP2, GBP3, GBP4, GBP5, GCA, GCH1, GFPT2, GGN, GGT7, GLS, GNA15, GP1BA, GPBP1, GPR12, GPR132, GPR180, GPR183, GPR35, GPR68, GPRC5A, GPX3, GRAMD1A, GRAMD4, GREM1, GRK2, GSDME, GTF2B, GTPBP2, H6PD, HAMP, HAPLN3, HCAR2, HCAR3, HDAC9, HDDC2, HDX, HELB, HELZ2, HEMK2, HERC5, HES1, HES4, HES5, HEY1, HIF1A, HIKESHI, HILPDA, HIPK3, HIVEP2, HLA-DMA, HLA-DQA1, HLA-E, HLA-F, HNRNPC, HNRNPK, HOXB9, HSF4, ICAM1, ICAM4, IDH3A, IDO1, IFI35, IFI44, IFI44L, IFI6, IFIH1, IFIT1, IFIT2, IFIT3, IFIT5, IFITM1, IFITM2, IFITM3, IFNLR1, IFRD1, IGF2BP1, IGFBP4, IGSF8, IL10, IL12A, IL12B, IL13, IL15RA, IL18, IL19, IL1A, IL1B, IL1RN, IL23A, IL27, IL2RA, IL4I1, IL6, IL7, IL7R, IMP4, INHBA, IQGAP1, IRAK2, IRAK3, IRF1, IRF4, IRF7, IRF8, ISG15, ISG20, ITGAE, ITGB8, ITPRIP, JAK2, JAK3, JUN, KANK1, KANSL1L, KCNA3, KCNAB1, KCNE3, KCNK5, KCNMB1, KCNN1, KCTD3, KDM2B, KDM6B, KIAA0930, KIAA1328, KIF1B, KMO, KMT2E, KPNA4, KPNB1, KREMEN1, KRIT1, KYAT1, KYNU, LAMB3, LAMP3, LAP3, LDLRAD4, LGALS3BP, LGALSL, LIF, LILRB2, LILRB4, LIMS2, LIPT1, LITAF, LPCAT2, LRRC8A, LTA, LTB, LYPD1, LYRM1, MACC1, MACROH2A2, MAD2L1BP, MAP1LC3A, MAP3K4, MAP3K5, MAP3K7, MAP3K8, MAP4K4, MAP4K5, MARCKS, MARCKSL1, MCM8, MCOLN2, MCRIP2, MCTP1, ME1, MEFV, MFHAS1, MFN1, MFNG, MFSD1, MICALL1, MINK1, MISP, MMP7, MOB1B, MOB3B, MRC2, MRPS30, MRPS6, MSANTD3, MSN, MT2A, MTF1, MTMR9, MTPN, MVB12A, MX1, MX2, MYO1G, N4BP1, N4BP2L1, N4BP3, NAA38, NAMPT, NAPA, NBL1, NBN, NBPF1, NCF4, NCOA7, NECTIN2, NECTIN3, NEURL3, NFKB1, NFKB2, NFKBIA, NFKBIZ, NIBAN1, NIFK, NIPAL4, NKAPD1, NME7, NMRK2, NOCT, NOL3, NOL4L, NPAS3, NQO2, NR3C1, NR4A1, NRGN, NSUN6, NT5C3A, NT5M, NUB1, NUDCD1, NUDT12, NUP62, NUPR1, OAS1, OAS2, OAS3, OASL, OLFML2B, OPN3, ORAI2, OSBPL8, OSGIN2, OSM, OSR2, OTUD1, OTUD6B, OVOL1, OXTR, P2RX4, P2RX7, PALM2AKAP2, PALS1, PANK4, PANX1, PARD3, PARP10, PARP14, PARP9, PATL1, PDE4B, PDE4D, PDE4DIP, PDE9A, PDGFB, PDGFRL, PDK1, PELI1, PES1, PEX2, PFKFB3, PGAP1, PHACTR4, PHGDH, PIH1D2, PIK3R5, PIM3, PKIG, PLA2G4C, PLAGL2, PLAUR, PLD1, PLEKHA4, PLEKHF2, PLEKHG3, PLEKHG4, PLEKHH3, PLSCR1, PLTP, PMAIP1, PMEPA1, PNPLA8, POFUT1, POGLUT1, POLD1, POLG, POLR3C, PPAN, PPAN-P2RY11, PPP1R15B, PPP2R2A, PPP4R2, PRR5, PRR5-ARHGAP8, PRXL2B, PSMA6, PSMB8, PSMB9, PSTPIP2, PTBP3, PTGIR, PTGS2, PTPN1, PTPN18, PTTG1IP, PVR, RAB12, RAB33A, RAB36, RAB38, RAB8B, RAB9A, RABGAP1L, RAD17, RAD23A, RALGAPA2, RALGDS, RAP1B, RAPGEF1, RARG, RASSF5, RBM7, RCAN1, RFFL, RFTN1, RGL1, RGS1, RGS3, RHCG, RHOF, RHOG, RHOH, RIGI, RIN3, RIPK2, RMI1, RNF115, RNF122, RNF144B, RNF19A, RNF19B, RNF2, RNF213, RP2, RPL17, RPL17-C18orf32, RPS6KA1, RPS6KA3, RSAD2, S100P, SAMD9, SAMD9L, SAV1, SBNO2, SCD, SCN1B, SDC4, SDCBP, SEMA3A, SEMA7A, SERPINA1, SERPINB2, SERPINB9, SERPINE1, SERPING1, SFT2D3, SGPL1, SGPP2, SGSH, SH3BP5, SHF, SHISA5, SIAH2, SIGLEC1, SIGLEC15, SLAMF1, SLAMF7, SLAMF9, SLC12A6, SLC16A6, SLC25A28, SLC25A40, SLC26A11, SLC29A1, SLC2A5, SLC2A6, SLC35A4, SLC38A5, SLC43A2, SLC5A3, SLC7A11, SLC7A5, SLC8A3, SLCO3A1, SLCO4A1, SMAD4, SMARCA1, SMARCA5, SMIM10, SMS, SNAI1, SND1, SNN, SNRNP40, SNX10, SOCS1, SOCS2, SOCS3, SOD2, SORL1, SP110, SP140, SP140L, SPACA6, SPAG9, SPATA12, SPRED2, SPRED3, SPTBN1, SRC, SRGN, SRPK2, SRSF11, SSR3, SSTR2, ST7, STAB1, STAP2, STAT1, STAT4, STAT5A, STIMATE, STIMATE-MUSTN1, STK26, STK3, STOM, STX11, SUCLG2, SVIL, SYK, SYNGR3, SYPL1, SYS1, TAF9, TAGAP, TANK, TAP1, TAP2, TARP, TARS1, TBC1D10C, TBC1D22B, TBK1, TCEA1, TCN2, TEDC1, TET3, TEX12, THAP4, THSD7A, TIFA, TIFAB, TIMP1, TIPARP, TJP2, TMC6, TMC8, TMCC2, TMED5, TMEM123, TMEM140, TMEM200B, TMEM217, TMEM52B, TMEM54, TMEM88, TNF, TNFAIP2, TNFAIP3, TNFAIP6, TNFAIP8, TNFRSF14, TNFRSF18, TNFRSF4, TNFRSF9, TNFSF10, TNFSF15, TNFSF9, TNIP1, TNIP3, TNPO1, TNS1, TOP1, TOR3A, TPGS2, TPPP3, TRAF1, TRAF3IP2, TRIM22, TRIM25, TRIM4, TRIM69, TRMT6, TSGA10, TSPAN14, TSPAN33, TTC23, TTYH2, UBALD2, UBE2L6, UBXN11, UNC5C, USP12, USP18, USP24, UTS2B, UTS2R, VEGFA, VEZF1, VMA22, VOPP1, VPS13B, VRK2, VWA3B, WARS1, WBP4, WDR25, WDR86, WTAP, XAF1, XBP1, XRN1, ZBP1, ZBTB33, ZBTB38, ZC3H12C, ZC3H12D, ZC3HAV1, ZCCHC17, ZCWPW2, ZFP62, ZNF18, ZNF217, ZNF267, ZNF331, ZNF595, ZNF675, ZNF718, ZNF800, ZNFX1, ZNG1A

Column: ppat.1010074.s010.xlsx-Sheet1-Unnamed_3
Caption: WAC infection, which converts these latent enhancers into a constitutive state (Fig 2F and **S4 Table**)  Analysis of latent enhancers.(XLSX)  Click here for additional data file
Genes (115): ABCA1, ABTB2, ADPRH, AGPAT4, AHR, ARMC2, ATF7IP, ATP6V1G1, ATXN7L1, AUH, BASP1, BCL11A, BCL2, BLVRA, CACNG4, CCDC170, CCDC177, CCL3L3, CCR7, CD200, CD82, CDC37, CHN1, CLINT1, CNOT4, COA1, COPRS, CPEB4, CTPS1, CYP7B1, DDIT4, DDX52, DIP2B, DLK2, DNAH7, DOCK4, EDN1, EFNA5, ELF4, EPG5, EZH2, FNDC3A, FOXP1, FSCN1, FYTTD1, GINM1, GSE1, GXYLT2, HERC6, HS3ST3B1, ICAM1, IL19, IL2RA, JARID2, KAT7, KYNU, MACROH2A2, MAP2K2, MEX3C, MN1, MPP4, N4BP1, NAB1, NDE1, NDRG1, NEDD4L, NFKB1, NPAS2, NPFFR1, NSL1, OAS2, OSBPL8, OXNAD1, PALM2AKAP2, PDE4B, PDRG1, PIGU, PKIG, PML, PTCD2, QTMAN, RAB29, RALA, RALGAPA2, RASGEF1B, RBM20, RBPJ, REL, REST, RPL32, SCAF8, SERPINB1, SGPP2, SLC25A37, SP100, SPECC1, SPINT3, SPMIP2, SRGAP1, ST8SIA1, STEAP3, STOML1, SYPL1, TBC1D16, TCIM, TIAM2, TNC, TNFAIP3, TNFAIP6, TNFSF15, TRMT61A, TUBB2B, XIRP1, ZEB2, ZFAND3
